Gene lists read by software from the paper's tables and supplementary files (Rummagene). Names were converted to human gene symbols, whatever the organism studied; row order is not kept.

Genes (25): ARFGEF2, BCL11A, BRWD1, CABP1, CACNA1E, CCDC6, FBXO3, GATB, IQCN, LONRF2, MAGI2, MAP3K3, MITF, MRTFA, NCAM1, NOVA1, NT5DC4, PLK2, RAB5B, SLC24A2, SLC39A8, SP4, STOX1, TNRC6A, ZMIZ2
Column: nihpp-2024.03.25.24304773v1.nxml-TABLE_2-A1_A2

Genes (36): BCL11A, CABP1, CACNA1E, CCDC6, CSE1L, ELAVL2, ERCC4, FAM184B, FBXO3, GAPT, GATB, HMGN1, IQCN, KDELR3, KIFBP, LONRF2, MAGI2, MITF, MPO, MRTFA, NCAM1, NOVA1, PPA2, PSMG1, PTPA, RAB5B, SERPING1, SLC20A1, SLC24A2, SLC39A8, SLC5A11, SP4, STRADA, TCEA3, ZMIZ2, ZSWIM6
Column: nihpp-2024.03.25.24304773v1.nxml-TABLE_2-Nearest_Gene

Genes (38): BCL11A, CABP1, CACNA1E, CCDC6, CR1, CSE1L, DCAF16, ELAVL2, ERCC4, FBXO3, GAPT, GATB, HMGN1, IQCN, KDELR3, KIFBP, LONRF2, MAGI2, MITF, MPO, MRTFA, NCAM1, NOVA1, PPA2, PSMG1, PTPA, RAB5B, SERPING1, SLC20A1, SLC24A2, SLC39A8, SLC5A11, SOX11, SP4, STRADA, TCEA3, ZMIZ2, ZSWIM6
Column: media-1.docx-0-Gene_Name

Genes (38): ARFGEF2, ARID1B, BCL11A, BRWD1, CABP1, CACNA1E, CCDC6, CTC1, DDN, ELL2, FADS2, FBXO3, GATB, GKAP1, HHLA2, KLHL29, KRTAP20-3, MAGI2, MAP3K3, MITF, MRTFA, NCAM1, NOVA1, OGA, PLK2, PTPRK, RAB5B, RABEP2, RBFOX1, SEMA3F, SKAP1, SLC24A2, SP4, STMND1, TCEA3, TNRC6A, UPK1A, ZMIZ2
Column: media-2.xlsx-S5-Unnamed_9

Genes (87): ARFGEF2, ARID1B, ARMH3, ATAD2B, ATP2A1, AURKB, BCL11A, BORCS6, BRWD1, CABP1, CACNA1E, CCDC6, CD19, CD59, CSE1L, CTC1, DDN, DDX27, DHH, ELL2, FADS2, FBXO3, FGF8, FHIP1A, GAPT, GATB, GKAP1, GLT8D1, GNL3, H2AZ2, HHLA2, HMGN1, HPS6, ITIH1, ITIH3, KCNIP2, KLHL29, KMT2D, KRTAP20-3, KRTAP21-3, KRTAP8-1, MAGI2, MAP3K3, MITF, MRTFA, NCAM1, NEK4, NFATC2IP, NOVA1, NPM3, NT5DC2, NUPR1, OGA, PBRM1, PER1, PFAS, PLK2, PPIA, PREX1, PSMG1, PTPRK, QNG1, RAB5B, RABEP2, RBFOX1, RHEBL1, RMI1, SEMA3F, SGF29, SLC24A2, SLC38A3, SP4, SPCS1, STAB1, STAU1, STMND1, SULT1A2, TCEA3, TMEM107, TMEM258, TNRC6A, UPK1A, UQCC5, VAMP2, VRK2, ZMIZ2, ZNFX1
Column: media-2.xlsx-S10-Unnamed_13

Genes (15): BRWD1, DDN, ELL2, FBXO3, GNL3, IER5L, ITIH1, LONRF2, PER1, RMI1, SERPING1, STAB1, TNRC6A, UPK1A, ZNFX1
Column: media-2.xlsx-S13-Unnamed_2; media-2.xlsx-S13-Unnamed_7

Genes (10): CR1, KCNIP2, LONRF2, RBFOX1, SH2B1, SLC20A1, SLC39A8, TRPC4AP, VRK2, ZSWIM6
Column: media-2.xlsx-S14-Genes_selected_by_Open_Targets_V2G_to_conjFDR_0_05_shared_between_all_epilepsy_ALL_and_general_cognitive_ability_COG

Genes (50): ARHGAP33, ARID1B, ATXN1, BCL11A, CABP1, CACNA1E, CCDC6, CCDC85A, CD47, CPNE1, CSE1L, CTC1, ELAVL2, ELL2, ERCC4, FADS2, FANCL, FBXO3, GAPT, GATB, HNRNPK, ITIH1, KCNIP2, KDELR3, KRTAP20-1, MAGI2, MITF, MPO, MRTFA, NCAM1, NOVA1, PIGW, PPA2, PRKAG1, PSMG1, PTPRK, RAB5B, RBFOX1, SEMA3F, SH2B1, SLC24A2, SLC5A11, SOX14, SP4, STRADA, TCEA3, TP53I3, TRIM36, VRK2, ZMIZ2
Column: media-2.xlsx-S15-Genes_selected_by_Open_Targets_V2G_to_conjFDR_0_05_shared_between_genetic_generalized_epilepsy_GGE_and_general_cognitive_ability_COG

Genes (9): DCAF16, HMGN1, IQCN, KCNIP2, KDELR3, KIFBP, KRTAP20-3, TRIM36, VRK2
Column: media-2.xlsx-S16-Genes_selected_by_Open_Targets_V2G_to_conjFDR_0_05_shared_between_childhood_absence_epilepsy_CAE_and_general_cognitive_ability_COG

Genes (9): KCNIP2, NT5DC2, PTPA, RCBTB1, SERPING1, SOX11, TMEM258, TRIM36, ZMIZ2
Column: media-2.xlsx-S17-Genes_selected_by_Open_Targets_V2G_to_conjFDR_0_05_shared_between_juvenile_myoclonic_epilepsy_JME_and_general_cognitive_ability_COG

Paper: PMC10996742
